Source: Rummagene, which extracts columns of genes from supplementary tables. Genes are given as human symbols even where the study used another organism, and not in the table's order.

Genes (49): IL2, TNFSF12, IL17B, GDNF, EGF, IL4, IL5, PRL, IL9, IL17C, IL13, IL10, C5, IL6, VEGFA, KITLG, TNFSF13B, TNFSF10, OSM, IL17F, TSLP, TNFSF8, CD70, HGF, TPO, TNFSF14, IL18, IL6R, IL17A, IL11, IL22, TNFSF15, IL7, IL36RN, IL15, LIF, IL27, C3, PSPN, IL17D, CTF1, IL31, CD40LG, FLT3LG, IL34, IL3, TNFSF18, TNFSF11, RETN
Column: 41586_2023_6816_MOESM23_ESM.xlsx-acd_UMAP-Sample; 41586_2023_6816_MOESM23_ESM.xlsx-g_SubclusterOverrepresentation-Sample; 41586_2023_6816_MOESM23_ESM.xlsx-h_MarkerGeneExpressionTop5-Cytokine; 41586_2023_6816_MOESM23_ESM.xlsx-i_GeneProgramEnrichment-Sample; 41586_2023_6816_MOESM25_ESM.xlsx-acd_UMAP-Sample; and 32 more
Caption: **Source data**  Source Data Extended Data Fig. 6

Genes (79): IL33, IL24, IL34, TNFSF18, IL18, TSLP, TNFSF12, VEGFA, IL1RN, IFNB1, IL19, IL36A, C5, FGF2, IL11, CSF1, IL1A, IL27, CTF1, DCN, IL17A, TNFSF13, IL31, HGF, CSF3, IL17B, IFNA1, IFNE, IL17F, OSM, TNFSF8, C3, IL9, CD40LG, TNFSF9, THPO, NOG, IL17D, ADIPOQ, TNFSF10, PSPN, TGFB1, IL21, IL15, IL25, TNFSF4, IL17C, IFNK, IL2, EGF, KITLG, IL36RN, IL5, GDNF, TNF, IGF1, TNFSF15, IL20, IL13, CSF2, IL22, RETN, CD70, FLT3LG, TNFSF14, IL1B, IL6, IL4, LEP, PRL, TNFSF11, LIF, IL10, IFNG, IFNL2, TNFSF13B, FASLG, IL3, IL7
Column: 41586_2023_6816_MOESM3_ESM.xlsx-Cytokine_List-Human_gene_symbol
Caption: profiled single-cell transcriptomic (single-cell RNA sequencing (scRNA-seq)) responses to 86 cytokines across more than **1**  Supplementary Table 1

Genes (27): EGF, KITLG, C5, CTF1, IL11, LIF, TNFSF11, IL5, TSLP, IL4, IL15, IL17D, IL2, TNFSF10, TNFSF13B, IL27, IL6R, IL18, TNFSF15, TNFSF12, CD40LG, TNFSF8, IL13, OSM, IL10, FLT3LG, IL7
Column: 41586_2023_6816_MOESM28_ESM.xlsx-a-v_CellCellInteractome-Cytokine; 41586_2023_6816_MOESM12_ESM.xlsx-Ligand-Response-Interactome-Cytokine
Caption: **Source data**  Source Data Extended Data Fig. 11

Genes (36): CTF1, C5, IL17A, IL5, IL34, CD40LG, IL11, TNFSF15, TNFSF11, VEGFA, FLT3LG, TNFSF10, TNFSF13B, IL4, IL17D, TNFSF8, IL13, IL10, IL2, CD70, IL7, EGF, LIF, TNFSF14, TNFSF12, C3, IL15, RETN, IL6R, IL6, HGF, TSLP, IL17F, IL18, KITLG, IL27
Column: 41586_2023_6816_MOESM12_ESM.xlsx-Ligand-Receptor-Interactome-Cytokine
Caption: channels in the immune system (Fig. 4c, Extended Data Fig. 11 and Supplementary Table **10**)  Supplementary Table 10

Genes (20): TNFSF15, IL11, EGF, IL18, C5, IL13, CTF1, TNFSF13B, IL15, KITLG, TNFSF10, TNFSF11, IL27, IL2, IL7, IL5, IL17D, CD40LG, LIF, OSM
Column: 41586_2023_6816_MOESM12_ESM.xlsx-Diff-Response-Minus-Receptor-Cytokine
Caption: channels in the immune system (Fig. 4c, Extended Data Fig. 11 and Supplementary Table **10**)  Supplementary Table 10

Genes (33): IL6, VEGFA, IL10, LIF, C3, CD40LG, IL13, IL17D, IL17F, IL7, IL27, TNFSF8, IL5, EGF, TNFSF14, TNFSF12, C5, TNFSF11, IL17A, IL6R, IL4, FLT3LG, TNFSF13B, KITLG, IL11, IL34, CTF1, TNFSF15, CD70, RETN, HGF, TNFSF10, TSLP
Column: 41586_2023_6816_MOESM12_ESM.xlsx-Diff-Receptor-Minus-Response-Cytokine
Caption: channels in the immune system (Fig. 4c, Extended Data Fig. 11 and Supplementary Table **10**)  Supplementary Table 10

Genes (22): IL7, TNFSF15, CTF1, TNFSF10, TSLP, LIF, TNFSF13B, IL11, IL10, IL6R, IL15, KITLG, IL4, TNFSF11, IL2, IL27, IL18, CD40LG, TNFSF12, TNFSF8, IL13, FLT3LG
Column: 41586_2023_6816_MOESM12_ESM.xlsx-Response-Receptor-Intersect-Cytokine
Caption: channels in the immune system (Fig. 4c, Extended Data Fig. 11 and Supplementary Table **10**)  Supplementary Table 10

Genes (16): LIF, C5, IL17D, IL2, CTF1, IL7, TNFSF10, IL15, TSLP, TNFSF8, KITLG, IL11, TNFSF13B, FLT3LG, TNFSF12, TNFSF11
Column: 41586_2023_6816_MOESM16_ESM.xlsx-c_Interactome-FRC-cDC1-Cytokine
Caption: **Source data**  Source Data Fig. 4

Genes (8): IL15, C5, TNFSF12, TNFSF15, FLT3LG, IL27, IL18, IL2
Column: 41586_2023_6816_MOESM16_ESM.xlsx-c_Interactome-FRC-cDC1-Cytokine_1
Caption: **Source data**  Source Data Fig. 4

Genes (32): IL5, IL36RN, IL18, IL15, EGF, TNFSF13B, IL3, C3, LIF, IL11, IL7, CTF1, IL31, IL17F, PRL, TNFSF12, PSPN, IL10, IL17B, C5, IL27, TSLP, OSM, IL9, KITLG, CD40LG, IL13, IL17A, HGF, IL4, TNFSF15, IL2
Column: 41586_2023_6816_MOESM21_ESM.xlsx-e_IfngSignature-Sample
Caption: **Source data**  Source Data Extended Data Fig. 4

Genes (35): IL10, EGF, IL17F, CD40LG, IL22, GDNF, IL3, CTF1, IL7, IL17D, TNFSF10, PSPN, HGF, IL15, IL4, IL36RN, TSLP, TNFSF15, IL9, IL5, IL11, KITLG, TNFSF11, TNFSF13B, VEGFA, LIF, IL27, OSM, FLT3LG, C5, IL18, IL2, IL17B, IL17A, TNFSF18
Column: 41586_2023_6816_MOESM5_ESM.xlsx-B_cell-Cytokine
Caption: (DEGs) in response to cytokine treatment in each cell type (Methods and Supplementary Table **3**)  Supplementary Table 3

Genes (38): IL11, IL7, IL17B, IL2, IL10, IL25, IL22, TNFSF13B, IL4, HGF, IL33, KITLG, IL27, IL17D, IL5, IL24, CD40LG, IL18, C5, TSLP, LIF, IL17F, IL17A, OSM, TNFSF15, TNFSF10, IL3, IL9, GDNF, IL36RN, IGF1, TNFSF11, TNFSF18, IL21, EGF, VEGFA, IL15, TGFB1
Column: 41586_2023_6816_MOESM5_ESM.xlsx-B_cell-Cytokine_Str
Caption: (DEGs) in response to cytokine treatment in each cell type (Methods and Supplementary Table **3**)  Supplementary Table 3

Genes (42): C5, IL9, IL17C, IL6, KITLG, TNFSF12, TNFSF8, IL5, IL7, TNFSF10, CD70, TNFSF15, IL27, TPO, TNFSF18, IL4, IL17D, CTF1, IL22, PRL, PSPN, TNFSF11, EGF, IL31, IL6R, IL11, IL15, TSLP, TNFSF13B, IL17A, IL3, GDNF, RETN, FLT3LG, LIF, IL36RN, IL10, IL2, IL17B, IL13, OSM, IL18
Column: 41586_2023_6816_MOESM5_ESM.xlsx-cDC1-Cytokine
Caption: (DEGs) in response to cytokine treatment in each cell type (Methods and Supplementary Table **3**)  Supplementary Table 3

Genes (40): IL18, IL6, OSM, IL11, TSLP, IL36RN, TNFSF12, CD70, IL9, IL33, IL27, IL10, IL22, IL17A, IL4, LIF, IL17B, IL3, GDNF, IL15, IL17D, EGF, TNFSF8, IL5, C5, TNFSF15, TNFSF11, IL31, TNFSF18, TNFSF10, TPO, TNFSF13B, IL20, IL2, IL25, IL7, IL13, IL17C, IL21, KITLG
Column: 41586_2023_6816_MOESM5_ESM.xlsx-cDC1-Cytokine_Str
Caption: (DEGs) in response to cytokine treatment in each cell type (Methods and Supplementary Table **3**)  Supplementary Table 3

Genes (43): IL27, IL17A, IL17C, GDNF, RETN, TNFSF13B, IL15, C5, TPO, CD70, PSPN, IL9, TNFSF18, TNFSF15, TNFSF10, IL17D, TNFSF11, CD40LG, TNFSF8, CTF1, IL7, TNFSF12, IL11, IL3, IL2, OSM, IL6R, IL36RN, IL13, IL22, LIF, IL10, IL31, EGF, IL17F, IL18, IL17B, KITLG, HGF, TSLP, IL4, FLT3LG, IL5
Column: 41586_2023_6816_MOESM5_ESM.xlsx-cDC2-Cytokine
Caption: (DEGs) in response to cytokine treatment in each cell type (Methods and Supplementary Table **3**)  Supplementary Table 3

Genes (45): IL4, IL7, C5, TNFSF8, IL21, KITLG, TSLP, TPO, IL10, TNFSF10, IL20, IL3, IL15, IL33, IL13, IL22, IL27, IL17F, IL19, IL18, IL17D, EGF, IL9, IL11, IL25, TNFSF18, IL31, IGF1, TNFSF13B, OSM, IL17C, IL5, TNFSF11, LIF, HGF, TGFB1, IL36RN, IL17B, IL17A, GDNF, TNFSF12, TNFSF15, IL2, CD70, CD40LG
Column: 41586_2023_6816_MOESM5_ESM.xlsx-cDC2-Cytokine_Str
Caption: (DEGs) in response to cytokine treatment in each cell type (Methods and Supplementary Table **3**)  Supplementary Table 3

Genes (10): TNFSF18, EGF, IL15, TNFSF15, IL7, IL18, KITLG, IL11, TNFSF10, IL25
Column: 41586_2023_6816_MOESM5_ESM.xlsx-eTAC-Cytokine_Str
Caption: (DEGs) in response to cytokine treatment in each cell type (Methods and Supplementary Table **3**)  Supplementary Table 3

Genes (18): TNFSF18, TNFSF15, IL27, TNFSF10, TSLP, TNFSF12, VEGFA, KITLG, IL2, LIF, IL7, CD70, PSPN, IL15, HGF, IL34, CD40LG, IL18
Column: 41586_2023_6816_MOESM5_ESM.xlsx-ILC-Cytokine
Caption: (DEGs) in response to cytokine treatment in each cell type (Methods and Supplementary Table **3**)  Supplementary Table 3

Genes (18): IL2, HGF, LIF, KITLG, IL27, TNFSF15, IL15, TSLP, CD40LG, TNFSF18, IL18, IL34, TNFSF10, TNFSF12, TGFB1, VEGFA, CD70, IL7
Column: 41586_2023_6816_MOESM5_ESM.xlsx-ILC-Cytokine_Str
Caption: (DEGs) in response to cytokine treatment in each cell type (Methods and Supplementary Table **3**)  Supplementary Table 3

Genes (29): TNFSF11, TNFSF13B, IL6R, IL5, IL27, TPO, IL11, IL7, IL34, IL17C, KITLG, IL18, TNFSF15, IL2, IL17F, IL6, FLT3LG, IL17A, IL3, CD40LG, IL4, LIF, TNFSF10, IL17D, TSLP, IL15, IL9, IL13, OSM
Column: 41586_2023_6816_MOESM5_ESM.xlsx-Langerhans-Cytokine
Caption: (DEGs) in response to cytokine treatment in each cell type (Methods and Supplementary Table **3**)  Supplementary Table 3

Genes (31): IL17A, IL4, TNFSF10, TNFSF13B, CD40LG, IL19, IL3, TNFSF15, IL27, TPO, IL25, IL18, IL13, IL34, IL11, IL7, IL15, OSM, IL2, TNFSF11, LIF, TSLP, IL6, IL33, IL5, IL21, IL17F, IL17C, KITLG, IL9, IL17D
Column: 41586_2023_6816_MOESM5_ESM.xlsx-Langerhans-Cytokine_Str
Caption: (DEGs) in response to cytokine treatment in each cell type (Methods and Supplementary Table **3**)  Supplementary Table 3

Genes (23): TNFSF11, EGF, IL5, KITLG, LIF, IL2, PSPN, TPO, IL3, IL27, IL10, IL15, IL18, IL11, CTF1, PRL, OSM, IL17F, IL31, IL4, IL36RN, IL7, IL13
Column: 41586_2023_6816_MOESM5_ESM.xlsx-Macrophage-Cytokine
Caption: (DEGs) in response to cytokine treatment in each cell type (Methods and Supplementary Table **3**)  Supplementary Table 3

Genes (24): IL27, TGFB1, IL11, IL31, IL10, TNFSF11, EGF, OSM, IL5, IL13, TPO, IL21, IL3, IL2, IL24, IL4, IL33, IL18, IL15, IL17F, IL7, IL36RN, LIF, KITLG
Column: 41586_2023_6816_MOESM5_ESM.xlsx-Macrophage-Cytokine_Str
Caption: (DEGs) in response to cytokine treatment in each cell type (Methods and Supplementary Table **3**)  Supplementary Table 3

Genes (20): CD40LG, IL18, TNFSF10, IL2, IGF1, IL21, TNFSF8, TPO, TSLP, IL5, IL3, IL25, IL15, KITLG, IL20, IL19, TNFSF12, TNFSF14, TNFSF11, TGFB1
Column: 41586_2023_6816_MOESM5_ESM.xlsx-Mast_cell-Cytokine_Str
Caption: (DEGs) in response to cytokine treatment in each cell type (Methods and Supplementary Table **3**)  Supplementary Table 3

Genes (43): FLT3LG, IL18, IL17A, IL11, IL15, IL22, TNFSF18, IL6R, HGF, TNFSF8, IL2, C5, TNFSF14, LIF, EGF, OSM, IL17B, IL5, TSLP, GDNF, VEGFA, IL7, IL13, IL36RN, IL17D, PSPN, TNFSF10, TNFSF15, TNFSF11, IL31, TNFSF13B, C3, IL3, CD40LG, IL27, IL4, IL10, IL6, CD70, IL34, TNFSF12, KITLG, IL17C
Column: 41586_2023_6816_MOESM5_ESM.xlsx-MigDC-Cytokine
Caption: (DEGs) in response to cytokine treatment in each cell type (Methods and Supplementary Table **3**)  Supplementary Table 3

Genes (45): TNFSF18, IL21, IL18, IL22, IL5, LIF, OSM, TSLP, TNFSF15, IL15, IL13, TNFSF11, IL17D, IL17A, IL11, TNFSF12, IL27, TNFSF13B, GDNF, IL4, TNFSF14, IL24, IL31, KITLG, IL3, EGF, IL10, IL2, IGF1, C3, IL17C, VEGFA, C5, IL6, IL19, IL36RN, TNFSF10, IL7, CD70, IL25, TNFSF8, CD40LG, IL34, IL17B, HGF
Column: 41586_2023_6816_MOESM5_ESM.xlsx-MigDC-Cytokine_Str
Caption: (DEGs) in response to cytokine treatment in each cell type (Methods and Supplementary Table **3**)  Supplementary Table 3

Genes (37): CD40LG, TNFSF10, OSM, IL10, IL3, IL7, C5, PSPN, TNFSF15, IL17F, TSLP, IL2, FLT3LG, IL15, TNFSF13B, IL17B, IL4, TNFSF11, IL5, IL34, KITLG, HGF, TNFSF12, EGF, IL6, VEGFA, IL22, IL18, TNFSF18, IL9, CTF1, IL13, TNFSF8, IL11, LIF, IL27, IL6R
Column: 41586_2023_6816_MOESM5_ESM.xlsx-NK_cell-Cytokine
Caption: (DEGs) in response to cytokine treatment in each cell type (Methods and Supplementary Table **3**)  Supplementary Table 3

Genes (40): KITLG, TNFSF12, IL21, IL27, IL17B, IL24, IL11, TNFSF13B, TNFSF11, IL25, C5, IL3, IL17F, TNFSF15, HGF, LIF, IL13, IL20, TNFSF8, IL18, EGF, IL34, VEGFA, TNFSF18, IL5, IL2, IL4, IL22, IL33, OSM, TGFB1, TNFSF10, TSLP, IGF1, IL15, IL10, IL9, IL6, IL7, CD40LG
Column: 41586_2023_6816_MOESM5_ESM.xlsx-NK_cell-Cytokine_Str
Caption: (DEGs) in response to cytokine treatment in each cell type (Methods and Supplementary Table **3**)  Supplementary Table 3

Genes (33): IL20, IL9, IL27, TNFSF11, IL4, IGF1, IL22, TSLP, IL18, IL19, IL33, IL25, IL6, IL5, IL2, TNFSF15, IL10, IL21, IL34, KITLG, TNFSF18, IL13, TNFSF12, IL7, CD40LG, IL17A, GDNF, TNFSF8, LIF, EGF, OSM, IL15, IL3
Column: 41586_2023_6816_MOESM5_ESM.xlsx-pDC-Cytokine_Str
Caption: (DEGs) in response to cytokine treatment in each cell type (Methods and Supplementary Table **3**)  Supplementary Table 3

Genes (47): TNFSF11, IL17B, IL17F, VEGFA, TNFSF10, IL17A, HGF, TPO, RETN, IL15, TNFSF13B, TNFSF14, TNFSF18, FLT3LG, IL13, IL5, CD40LG, IL3, C3, TNFSF8, IL4, PSPN, KITLG, IL17D, PRL, GDNF, CTF1, IL18, IL22, OSM, IL17C, IL10, C5, TNFSF15, EGF, IL6, IL34, IL2, IL27, IL9, IL11, TNFSF12, TSLP, IL7, IL36RN, IL6R, LIF
Column: 41586_2023_6816_MOESM5_ESM.xlsx-T_cell_CD4-Cytokine
Caption: (DEGs) in response to cytokine treatment in each cell type (Methods and Supplementary Table **3**)  Supplementary Table 3

Genes (49): IL10, CD40LG, IL24, IL17F, IL27, IL3, IL17A, IL9, IL5, IL17C, IL15, IL6, IL25, TNFSF18, IL22, IL36RN, IL20, TNFSF11, TNFSF10, KITLG, TNFSF14, IL2, TPO, IL4, LIF, C3, IL33, IL18, OSM, IL13, TNFSF12, IL34, IL11, TGFB1, IL19, GDNF, HGF, IL21, IL17D, VEGFA, TSLP, EGF, TNFSF8, TNFSF13B, TNFSF15, C5, IL7, IL17B, IGF1
Column: 41586_2023_6816_MOESM5_ESM.xlsx-T_cell_CD4-Cytokine_Str
Caption: (DEGs) in response to cytokine treatment in each cell type (Methods and Supplementary Table **3**)  Supplementary Table 3

Genes (45): CD40LG, IL17A, LIF, KITLG, IL17C, IL22, IL17F, VEGFA, TNFSF14, RETN, TNFSF13B, IL17D, HGF, TPO, TNFSF11, IL3, EGF, IL4, IL10, IL6R, IL11, IL13, IL7, TSLP, C5, TNFSF15, IL5, PRL, GDNF, IL15, IL34, OSM, CTF1, IL17B, TNFSF18, PSPN, C3, IL2, IL18, TNFSF12, IL36RN, TNFSF8, FLT3LG, TNFSF10, IL27
Column: 41586_2023_6816_MOESM5_ESM.xlsx-T_cell_CD8-Cytokine
Caption: (DEGs) in response to cytokine treatment in each cell type (Methods and Supplementary Table **3**)  Supplementary Table 3

Genes (45): TNFSF10, CD40LG, TNFSF14, TNFSF18, IL17D, IL27, TNFSF12, IL2, C5, IL5, IL17A, IL11, VEGFA, TNFSF15, IL33, LIF, HGF, TNFSF11, IL20, IL36RN, C3, IL17C, TNFSF13B, OSM, IL17F, IL25, IL34, IL15, TSLP, IL22, TNFSF8, IL10, KITLG, IL18, IL7, IL17B, TGFB1, IGF1, IL4, IL13, GDNF, IL3, TPO, IL21, EGF
Column: 41586_2023_6816_MOESM5_ESM.xlsx-T_cell_CD8-Cytokine_Str
Caption: (DEGs) in response to cytokine treatment in each cell type (Methods and Supplementary Table **3**)  Supplementary Table 3

Genes (41): FLT3LG, RETN, IL3, LIF, EGF, IL6R, IL5, IL13, IL2, TNFSF12, IL27, KITLG, C3, CTF1, IL31, IL17A, TPO, IL18, TNFSF13B, IL36RN, IL17C, IL10, IL22, IL7, IL34, PSPN, C5, OSM, IL17B, PRL, TNFSF11, TSLP, TNFSF8, IL17D, IL11, IL4, CD70, CD40LG, TNFSF18, TNFSF15, IL15
Column: 41586_2023_6816_MOESM5_ESM.xlsx-T_cell_gd-Cytokine
Caption: (DEGs) in response to cytokine treatment in each cell type (Methods and Supplementary Table **3**)  Supplementary Table 3

Genes (43): IL17D, IL36RN, IL18, TNFSF18, EGF, LIF, IGF1, CD70, TSLP, IL24, IL10, IL22, IL5, TNFSF15, OSM, IL31, IL17B, IL34, TNFSF13B, IL27, IL7, TNFSF8, C3, KITLG, TNFSF11, TGFB1, IL17A, IL20, IL19, IL25, IL13, CD40LG, IL15, C5, IL2, TPO, IL11, IL21, IL17C, TNFSF12, IL3, IL4, IL33
Column: 41586_2023_6816_MOESM5_ESM.xlsx-T_cell_gd-Cytokine_Str
Caption: (DEGs) in response to cytokine treatment in each cell type (Methods and Supplementary Table **3**)  Supplementary Table 3

Genes (36): IL7, HGF, IL13, IL18, IL11, TNFSF8, TNFSF12, CTF1, IL22, IL4, PSPN, OSM, TSLP, TPO, EGF, RETN, IL6R, FLT3LG, VEGFA, IL27, TNFSF11, IL2, C5, TNFSF13B, KITLG, CD40LG, IL3, IL15, IL34, IL10, IL17C, LIF, TNFSF18, IL17B, IL36RN, TNFSF15
Column: 41586_2023_6816_MOESM5_ESM.xlsx-Treg-Cytokine
Caption: (DEGs) in response to cytokine treatment in each cell type (Methods and Supplementary Table **3**)  Supplementary Table 3

Genes (37): IL27, LIF, HGF, IL20, IL36RN, IL4, IL25, TGFB1, TNFSF13B, TNFSF12, IGF1, IL11, C5, IL15, IL21, IL2, CD40LG, TNFSF8, TSLP, VEGFA, TNFSF18, IL10, IL18, TNFSF15, IL34, TPO, IL33, IL17C, IL13, TNFSF11, IL7, IL3, IL17B, OSM, KITLG, IL22, EGF
Column: 41586_2023_6816_MOESM5_ESM.xlsx-Treg-Cytokine_Str
Caption: (DEGs) in response to cytokine treatment in each cell type (Methods and Supplementary Table **3**)  Supplementary Table 3

Paper: PMC10781646
